Paper: PMC6862851
Gene lists read by software from the paper's tables and supplementary files (Rummagene). Names were converted to human gene symbols, whatever the organism studied; row order is not kept.

Column: 13578_2019_356_MOESM7_ESM.xlsx-Table_S6-geneID
Caption: KEGG analyses were performed to investigate the biological functions and pathways associated with the RN**7**  Additional file 7: Table S6. KEGG analyses of the biological functions and pathways associated with the RN7SL494P identified
Genes (20): ICOS, SLC9A4, ASPA, TLR4, SHH, KCNJ8, KCNE3, TAS1R2, CXCL14, ADIPOQ, ABCB4, CACNA2D4, FGF3, ACSM4, KRT31, KCNJ5, FBXW11, DNTT, AASS, FABP4
